Source: Rummagene, which extracts columns of genes from supplementary tables. Genes are given as human symbols even where the study used another organism, and not in the table's order.

Genes (134): ACSS1 AKT1 ANO10 APBB2 APC AR ARID1A ARID1B ATM ATRX AURKC BCOR BRAF BRCA1 BRCA2 CACUL1 CCND1 CCNE1 CCNE2 CDH1 CDH26 CDH8 CDK1 CDK12 CDK4 CDK6 CDKN1B CDKN2A CDKN2B CHEK2 CHL1 CREBBP CSMD3 CTNNB1 DIAPH2 DNMT3A EGFR EIF2AK4 ENOX2 ERBB2 ERBB3 ESR1 ESYT2 FAT1 FBXW7 FGF14 FGFR1 FGFR2 FGFR3 FHIT FOXA1 FRMPD4 GABRB2 GATA3 GNA11 GNAQ GNAS HDAC4 HRAS ICA1 IDH1 IDH2 ITPR2 JAK3 KIT KMT2C KRAS LAMA4 LRP8 LRRC7 MAP2K1 MAP2K7 MAX MDM2 MDM4 MED12 MEN1 MET MGAT5B MORC1 MTOR MYC MYCL MYCN NETO1 NF1 NF2 NFE2L2 NFIB NOTCH1 NOTCH2 NR2F2 NRAS NRXN1 PALB2 PARD3 PARP8 PBRM1 PDGFRA PIK3CA PIK3R1 PPARG PPP6C PRDM5 PTBP2 PTCH1 PTEN PTPN14 RALYL RB1 RICTOR ROCK1 RREB1 RUNX1 RYR2 SETD2 SF3B1 SMAD4 SMARCA4 SMO SNTG1 SNX14 SOX2 SPOP TERT TFEB TMEFF2 TMTC2 TP53 TRPC4 VHL WNT11 YAP1 ZNF292
Column: crc-25-0279_table_s1_suppst1.xlsx-TableS1-Unnamed_2

Genes (232): ABL1 ACVR1 AKT1 AKT2 AKT3 ALK ALOX12B APC AR ARAF ARID1A ARID2 ASXL2 ATM ATRX AURKA AURKB B2M BAP1 BARD1 BCL2 BCL2L11 BCL6 BCOR BMPR1A BRAF BRCA1 BRCA2 BRIP1 BTK CARD11 CASP8 CBFB CBL CCND1 CD79B CDC73 CDH1 CDK12 CDK4 CDK6 CDK8 CDKN1B CDKN2A CHEK2 CIC CREBBP CRKL CTCF CTNNB1 CUL3 DCUN1D1 DDR2 DIS3 DNMT1 DNMT3A DNMT3B DOT1L EGFR EIF1AX EIF4A2 EP300 EPCAM EPHA3 EPHA7 EPHB1 ERBB2 ERBB3 ERBB4 ERCC2 ERCC3 ERCC4 ESR1 ETV6 EZH2 FAT1 FBXW7 FGF3 FGFR1 FGFR2 FGFR3 FGFR4 FLCN FLT1 FLT3 FOXO1 FOXP1 FUBP1 GATA2 GATA3 GLI1 GNA11 GNAQ GNAS GPS2 GRIN2A HGF HNF1A HRAS ID3 IDH1 IDH2 IGF1R IKBKE IL7R INPP4A IRF4 JAK1 JAK2 JAK3 KDM5C KDM6A KDR KEAP1 KIT KLF4 KRAS LATS1 MAP2K1 MAP2K2 MAP2K4 MAP3K1 MAPK1 MAX MDM2 MDM4 MED12 MEF2B MET MGA MLH1 MSH2 MSH6 MST1 MTOR MYC MYOD1 NCOA3 NCOR1 NEGR1 NF1 NFE2L2 NOTCH1 NOTCH2 NRAS NTRK1 NTRK2 NTRK3 NUP93 PAK1 PALB2 PBRM1 PDGFRA PDGFRB PDPK1 PGR PIK3C3 PIK3CA PIK3CB PIK3CD PIK3CG PIK3R1 PIK3R2 PIK3R3 PIM1 PLK2 PMS2 POLE PPP2R1A PPP6C PTEN PTPN11 PTPRD PTPRS PTPRT RAB35 RAC1 RAD51 RAD51C RAD54L RAF1 RARA RASA1 RB1 RBM10 REL RET RHEB RHOA RICTOR RIT1 RNF43 ROS1 RPS6KB2 RPTOR RUNX1 SDHA SETD2 SF3B1 SMAD2 SMAD3 SMAD4 SMARCA4 SMARCB1 SMARCD1 SMO SOX17 SOX9 SRSF2 STAG2 STAT3 STK11 SYK TBX3 TCF3 TCF7L2 TERT TET2 TGFBR1 TGFBR2 TMPRSS2 TNFRSF14 TP53 TP63 TRAF2 TRAF7 TSC1 TSC2 TSHR U2AF1 VHL XPO1
Column: crc-25-0279_table_s7_suppst7.xlsx-Sheet_1-Table_S7_Human_prioriztized_amino_acid_positions_oncokb_and_mouse_analog

Paper: PMC12569591
